Paper: PMC8473724
Gene lists read by software from the paper's tables and supplementary files (Rummagene). Names were converted to human gene symbols, whatever the organism studied; row order is not kept.

Column: LSA-2021-01084_TableS1.xlsx-Top_50_proteins-Gene_names
Genes (45): ACTB, ALDOA, ATP5F1B, CFL1, DBI, EEF2, ENO1, FABP5, GAPDH, GSTP1, H2AC20, H2BC26, H4C1, HMGB2, HNRNPA1, HNRNPA2B1, HNRNPC, HNRNPK, HSP90AB1, HSPA8, HSPD1, LCP1, LDHA, LDHB, MDH2, MIF, NPM1, PFN1, PKM, PPIA, PRDX1, RAN, RPLP1, RPLP2, RPS14, RPS27A, RPS28, RPS3, RPSA, SNRPD1, TPI1, TUBA1C, TUBB4B, UCHL1, YWHAZ

Column: LSA-2021-01084_TableS1.xlsx-PTKs-Unnamed_6
Genes (27): ABL1, ABL2, BLK, BTK, CSK, DDR1, EIF2AK2, FGR, FYN, HCK, IGF1R, INSR, JAK1, JAK2, JAK3, LCK, LYN, MELK, PRAG1, PTK2, PTK2B, RIPK2, SYK, TEC, TNK2, TYK2, ZAP70

Column: LSA-2021-01084_TableS1.xlsx-PTPs-Unnamed_6
Genes (29): ACP1, CDC25A, CDC25B, CDC25C, CDKN3, DNAJC6, DUSP12, DUSP14, DUSP19, DUSP22, DUSP28, EPM2A, EYA3, MDP1, MTMR3, MTMR4, PGP, PTEN, PTP4A1, PTP4A2, PTPMT1, PTPN18, PTPN23, PTPN7, PTPN9, PTPRA, PTPRE, SSH2, UBASH3B

Column: LSA-2021-01084_TableS9.xlsx-CoIP_results-Gene_names
Genes (1315): AAR2, AARS1, AASDHPPT, ABCE1, ABCF1, ABCF2, ABHD10, ABLIM1, ABRAXAS2, ACACA, ACAD9, ACADM, ACAP1, ACAP2, ACAT2, ACBD3, ACLY, ACO2, ACP1, ACSL1, ACSL4, ACTB, ACTG1, ACTL6A, ACTN4, ACTR1A, ACTR1B, ACTR2, ACTR3, ACY3, ADRM1, ADSL, AFDN, AFG3L2, AFTPH, AGL, AGPS, AHCY, AHSA1, AIFM1, AIP, AK2, AKAP11, AKAP13, AKAP8, AKAP8L, AKT2, ALDH18A1, ALDH2, ALDH5A1, ALDOA, ALDOC, ALYREF, AMPD2, ANKFY1, ANKLE2, ANKRD13A, ANKRD28, ANKRD44, ANP32A, ANP32B, ANP32E, AP1B1, AP1G1, AP2A1, AP2A2, AP3B1, AP3D1, AP3S1, AP4E1, AP4S1, APBB1IP, APEH, APEX1, API5, APLP2, APRT, AQR, ARAP1, ARCN1, ARF4, ARFGEF1, ARFGEF2, ARHGAP12, ARHGAP30, ARHGAP45, ARHGDIA, ARHGDIB, ARHGEF1, ARHGEF18, ARHGEF6, ARHGEF7, ARID3A, ARPC1B, ARPC2, ARPC3, ASCC3, ASNS, ATIC, ATM, ATP1A1, ATP2A2, ATP5F1A, ATP5F1B, ATP5F1C, ATP5F1D, ATP5ME, ATP5MG, ATP5PB, ATP5PD, ATP5PO, ATP6V1A, ATP6V1E1, ATP6V1F, ATXN10, ATXN2L, AVEN, BAG2, BAX, BCAP31, BCLAF1, BICD2, BIRC6, BLMH, BLVRB, BOD1L1, BRI3BP, BTK, BUB3, BZW2, C11orf98, C1QBP, CACYBP, CAD, CALR, CALU, CAMK2D, CAND1, CANX, CAP1, CAPRIN1, CAPZA1, CAPZA2, CAPZB, CARM1, CARMIL1, CARS1, CAST, CAT, CBL, CBS, CCAR1, CCAR2, CCDC124, CCDC47, CCDC6, CCDC88A, CCDC88B, CCDC88C, CCNT1, CCT2, CCT3, CCT4, CCT5, CCT6A, CCT7, CCT8, CD22, CD2AP, CD2BP2, CD38, CD74, CD79A, CD79B, CDC20, CDC37, CDC42, CDC73, CDK12, CDK9, CDKN2AIP, CFL1, CHCHD3, CHD4, CHD8, CHMP4B, CHUK, CIRBP, CIT, CKAP4, CKAP5, CLASP1, CLASP2, CLIC1, CLIP1, CLNS1A, CLPP, CLTC, CLUH, CNOT1, CNOT10, CNOT3, CNOT9, COG2, COG3, COPA, COPB1, COPB2, COPE, COPG1, COPG2, COPRS, COPS2, COPS3, COPS4, COPS5, COPS7A, COPZ1, CORO1A, COXFA4, CPSF2, CPSF6, CPSF7, CREBBP, CROCC, CS, CSDE1, CSE1L, CSK, CSNK1A1, CSTF2T, CSTF3, CTPS1, CTR9, CUL1, CUL2, CUL3, CUL4A, CUX1, CYC1, CYRIB, DAD1, DAP3, DARS1, DBNL, DCAF1, DCD, DCK, DCTN2, DCTN3, DDB1, DDOST, DDX1, DDX17, DDX21, DDX23, DDX39A, DDX42, DDX46, DDX5, DDX6, DECR1, DENND1C, DENR, DHCR7, DHPS, DHX15, DHX30, DHX36, DHX38, DHX9, DIAPH1, DIS3, DLAT, DLD, DNAH9, DNAJA1, DNAJA2, DNAJA3, DNAJB11, DNAJB6, DNAJC10, DNAJC7, DNAJC8, DNAJC9, DNM1L, DNM2, DNMBP, DNMT1, DOCK11, DOCK2, DOCK8, DRG1, DSG1, DSTN, DUT, DYNC1H1, DYNC1I2, DYNC1LI1, E2F7, ECH1, EDC4, EDF1, EDRF1, EEA1, EEF1B2, EEF1D, EEF1G, EEF2, EFTUD2, EHBP1L1, EHD1, EHD4, EIF2AK3, EIF2B2, EIF2B3, EIF2B5, EIF2S1, EIF2S2, EIF3A, EIF3B, EIF3D, EIF3E, EIF3F, EIF3G, EIF3H, EIF3I, EIF3J, EIF3K, EIF3L, EIF3M, EIF4A1, EIF4A2, EIF4A3, EIF4B, EIF4E, EIF4G1, EIF4G2, EIF4H, EIF5, EIF5B, EIF6, ELAC2, ELF1, ELMO1, ELOB, ELOC, ELP1, ELP2, EMD, EML4, EML5, ENAH, ENO1, EPB41, EPRS1, EPS15, EPS15L1, ERAL1, ERAP1, ERC1, ERCC6L, ERH, ERLIN2, ERP29, ETF1, ETFA, EWSR1, EXOC1, EXOC2, EXOC3, EXOC4, EXOC7, EZR, FABP5, FAF1, FAM76B, FANCD2, FANCI, FARSA, FARSB, FASN, FCRLA, FDFT1, FDPS, FEN1, FERMT3, FHOD1, FKBP15, FKBP4, FLII, FLNA, FLNB, FOCAD, FOXK1, FUBP1, FUS, FXR1, G3BP1, G6PD, GALK1, GANAB, GAPDH, GAPVD1, GART, GATAD2B, GBF1, GCLM, GCN1, GDI2, GEMIN5, GET4, GFM1, GFPT1, GIGYF2, GLG1, GMFG, GMPS, GOLGA3, GOLIM4, GOT2, GPATCH8, GPI, GPN1, GPS1, GRB2, GRIPAP1, GSR, GSTO1, GSTP1, GTF2B, GTF2F1, GTF2I, H1-5, H4C1, HACD3, HADHA, HADHB, HAT1, HBS1L, HCFC1, HCLS1, HDAC1, HDLBP, HEATR1, HEATR5B, HERC1, HEXIM1, HIP1, HK2, HLA-A, HM13, HMGB2, HMGCS1, HNRNPA0, HNRNPA2B1, HNRNPA3, HNRNPAB, HNRNPD, HNRNPF, HNRNPH1, HNRNPH2, HNRNPH3, HNRNPK, HNRNPL, HNRNPM, HNRNPR, HNRNPU, HNRNPUL1, HPRT1, HSD17B10, HSD17B12, HSD17B4, HSP90AA1, HSP90AB1, HSP90B1, HSPA4, HSPA5, HSPA8, HSPA9, HSPB1, HSPD1, HSPE1-MOB4, HSPH1, HTATSF1, HTT, HUWE1, HYOU1, IARS1, IDE, IDH1, IDH3A, IDH3B, IDI1, IFI16, IFI30, IGF2BP1, IGF2BP3, IK, IKBIP, IKBKB, ILF2, ILF3, IMMT, IMPA1, IMPDH2, INPP5D, IPO11, IPO4, IPO5, IPO7, IPO8, IPO9, IQGAP1, IQGAP2, IRAG2, ISG20, ITGAL, ITSN2, IVNS1ABP, JAK1, KARS1, KCTD17, KCTD2, KCTD5, KHDRBS1, KHSRP, KIF11, KIF14, KIF15, KIF5B, KLC1, KLC2, KPNA1, KPNA2, KPNA3, KPNA4, KPNB1, KTN1, LAP3, LARP1, LARP4, LARP4B, LARP7, LARS1, LASP1, LBR, LCN1, LCP1, LDHA, LDHB, LEO1, LETM1, LMAN1, LMAN2, LMNB1, LMO7, LNPEP, LONP1, LRBA, LRPPRC, LRRC47, LRRC59, LRRFIP1, LRRFIP2, LSG1, LSM12, LSM14A, LSM2, LSM6, LSM8, LSP1, LTA4H, LTN1, LUC7L2, LYZ, MAD1L1, MAD2L1, MAGED2, MALT1, MAP1B, MAP2K3, MAP4, MAPRE1, MAT2A, MATR3, MCCC1, MCCC2, MCM2, MCM3, MCM4, MCM5, MCM6, MCM7, MCMBP, MCTS1, MDH1, MDH2, MDN1, MGA, MIA3, MIF, MLEC, MMS19, MOB2, MON2, MPDZ, MRE11, MRPL11, MRPL12, MRPL14, MRPL15, MRPL18, MRPL39, MRPL40, MRPL47, MRPL49, MRPS14, MRPS15, MRPS16, MRPS2, MRPS22, MRPS24, MRPS25, MRPS27, MRPS28, MRPS31, MRPS34, MRPS35, MRPS5, MRPS6, MRPS7, MRPS9, MS4A1, MSH2, MSH6, MSN, MT-CO2, MTA2, MTA3, MTCH2, MTDH, MTHFD1, MTHFD1L, MTHFD2, MTOR, MTPN, MTREX, MTX2, MYBBP1A, MYCBP, MYH10, MYH9, MYL6, MYO18A, MYO1E, MZB1, NAA15, NACA, NAMPT, NAP1L1, NAP1L4, NAPA, NARS1, NASP, NBN, NCAPD2, NCAPD3, NCAPG, NCAPG2, NCAPH, NCBP1, NCKAP1L, NDC80, NDUFA12, NDUFA13, NDUFA5, NDUFA9, NDUFAF3, NDUFB10, NDUFB3, NDUFB7, NDUFS1, NDUFS2, NDUFS3, NDUFS7, NDUFS8, NDUFV2, NEK9, NELFB, NELFE, NFKB1, NFKB2, NME1, NOM1, NONO, NPEPPS, NPM1, NSF, NSFL1C, NSUN2, NT5C2, NUCLEOLIN, NUDC, NUDCD2, NUDT21, NUDT5, NUP107, NUP133, NUP153, NUP155, NUP160, NUP188, NUP205, NUP210, NUP214, NUP50, NUP62, NUP85, NUP88, NUP93, NUP98, OAS2, OBI1, OCIAD1, OGT, OLA1, OPA1, OS9, OSBP, OSBPL3, OSTC, OTUB1, OTUD4, P4HB, PA2G4, PABPC1, PABPC4, PAF1, PAICS, PAK2, PALM2AKAP2, PAPSS1, PARK7, PARP1, PASK, PCBP1, PCBP2, PCK2, PCMT1, PCNA, PDAP1, PDCD10, PDCD5, PDCD6IP, PDCL, PDCL3, PDHB, PDIA3, PDIA4, PDIA6, PDS5A, PDS5B, PEBP1, PEX3, PFAS, PFDN1, PFDN2, PFKFB2, PFKFB3, PFKFB4, PFKM, PFKP, PFN1, PGD, PGK1, PGM2, PHB1, PHB2, PHF6, PHGDH, PI4KA, PIK3AP1, PIK3C3, PIK3R4, PKM, PLCG1, PLCG2, PLIN3, PLXNB2, PM20D2, PNP, PNPT1, POLA1, POLD1, POLR1A, POLR2A, POLR2B, POLR2C, POLR2E, POLR2G, POLR2H, PPA1, PPAT, PPIA, PPIB, PPIL4, PPIP5K2, PPM1A, PPM1B, PPM1G, PPP1CB, PPP1CC, PPP1R12A, PPP2R1A, PPP2R1B, PPP2R2A, PPP4C, PPP4R2, PPP4R3A, PPP6R1, PPP6R3, PPT1, PRAG1, PRDX1, PRDX2, PRDX3, PRDX4, PRDX5, PRDX6, PRIM1, PRKCSH, PRKDC, PRMT1, PRMT3, PRMT5, PRPF31, PRPF40A, PRPF6, PRPF8, PRPS1, PRPSAP1, PRRC2A, PRRC2C, PSAT1, PSMA1, PSMA2, PSMA3, PSMA4, PSMA5, PSMA6, PSMA7, PSMB1, PSMB10, PSMB2, PSMB3, PSMB4, PSMB5, PSMB6, PSMB7, PSMB9, PSMC1, PSMC2, PSMC3, PSMC4, PSMC5, PSMC6, PSMD1, PSMD10, PSMD11, PSMD12, PSMD13, PSMD14, PSMD2, PSMD3, PSMD4, PSMD5, PSMD6, PSMD7, PSMD8, PSMD9, PSME1, PSME2, PSME3, PSME4, PTBP1, PTCD3, PTGES3, PTK2B, PTMA, PTRH2, PTS, PUF60, PYCR1, PYCR2, PYGB, PYM1, QPRT, RAB10, RAB1A, RAB3GAP1, RAB3GAP2, RAB3IP, RAB5C, RAB7A, RAB8A, RABEP1, RABEP2, RABL6, RACK1, RAD21, RAD23B, RAD50, RALGAPB, RAN, RANBP1, RANBP2, RANGAP1, RAP1A, RAPGEF6, RARS1, RASAL3, RB1CC1, RBBP4, RBBP7, RBM10, RBM12, RBM25, RBM26, RBM27, RBM33, RBM39, RBM5, RBX1, RCC2, RCSD1, RDH11, RECQL, REL, RELA, REPS1, RFC2, RFC3, RFC4, RIOK1, RNF20, RNF40, RNH1, ROCK1, ROCK2, RPA1, RPA2, RPAP3, RPIA, RPL10, RPL10A, RPL11, RPL12, RPL13, RPL14, RPL15, RPL18, RPL18A, RPL19, RPL23, RPL23A, RPL24, RPL27, RPL27A, RPL28, RPL3, RPL30, RPL31, RPL32, RPL35A, RPL36, RPL36AL, RPL37A, RPL38, RPL4, RPL5, RPL6, RPL7, RPL7A, RPL8, RPL9, RPN1, RPN2, RPRD2, RPS11, RPS12, RPS13, RPS14, RPS15, RPS15A, RPS16, RPS17, RPS18, RPS19, RPS2, RPS20, RPS21, RPS23, RPS25, RPS27, RPS28, RPS29, RPS3, RPS3A, RPS5, RPS6, RPS7, RPS8, RPS9, RPSA, RRM1, RSU1, RTCB, RTF1, RTRAF, RUVBL1, RUVBL2, SAAL1, SACM1L, SAE1, SAMM50, SARM1, SARNP, SART3, SBDS, SBF1, SCAF8, SCD, SCFD1, SCYL1, SCYL2, SDF2L1, SDF4, SDHA, SDHB, SEC13, SEC22B, SEC23B, SEC23IP, SEC24C, SEC31A, SEC61A1, SEC62, SEL1L, SERBP1, SERPINB9, SF3A1, SF3A2, SF3A3, SF3B1, SF3B2, SF3B3, SF3B6, SFPQ, SH3BP1, SH3KBP1, SHMT2, SKA1, SKA2, SKIC2, SKIC3, SKIC8, SKP1, SLAIN2, SLC1A4, SLC1A5, SLC25A1, SLC25A11, SLC25A12, SLC25A13, SLC25A3, SLC25A5, SLC25A6, SLC2A1, SLC2A5, SLC39A7, SLC3A2, SLC4A1AP, SLC4A2, SLC7A5, SLIRP, SLK, SMARCC2, SMC1A, SMC2, SMC3, SMC4, SMCHD1, SMG1, SNAP29, SND1, SNRNP200, SNRNP70, SNRPA1, SNRPB2, SNRPD1, SNRPD2, SNRPD3, SNRPE, SNRPF, SNX2, SOD1, SPAG9, SPC24, SPCS3, SPIN1, SPINDOC, SPN, SPTAN1, SPTBN1, SPTBN2, SQSTM1, SRM, SRP14, SRP19, SRP68, SRP72, SRP9, SRPRA, SRPRB, SRRM2, SRRT, SRSF1, SRSF2, SRSF3, SRSF7, SSB, SSBP1, SSR1, SSR4, SSRP1, ST14, STAG2, STAT1, STIM2, STIP1, STK38, STK38L, STK4, STMN1, STOML2, STRAP, STRN, STX7, SUN2, SUPT16H, SUPT5H, SURF4, SWAP70, SYMPK, SYNCRIP, SYNE1, SYNE2, SYNRG, TAB1, TAB2, TAB3, TACC3, TAF4, TAGLN2, TALDO1, TARDBP, TARS1, TBC1D15, TBC1D4, TBC1D5, TBCA, TBCB, TBL1XR1, TCEA1, TCERG1, TCL1A, TCOF1, TCP1, TECR, TFG, TFIP11, TFRC, THEM6, THRAP3, TIMM50, TJP2, TKT, TLN1, TMED10, TMED2, TMED9, TMEM102, TMEM214, TMEM33, TMOD3, TMPO, TMX1, TNK2, TNPO1, TNPO3, TNRC6B, TOMM22, TOMM40, TOMM70, TOP1, TPI1, TPP2, TPR, TRAP1, TRIM21, TRIM28, TRMT10C, TSLIG3B, TSN, TTC27, TTLL12, TUBA4A, TUBB, TUBB3, TUFM, TXLNA, TXN, TXNDC12, TXNDC5, TXNDC9, TXNL1, TXNRD1, U2SURP, UBA1, UBA2, UBAP2, UBAP2L, UBE2K, UBE2M, UBE2O, UBE3A, UBL4A, UBR4, UBR5, UBTF, UCHL1, UCHL3, UCHL5, UFL1, UGDH, UGGT1, UGP2, UNC45A, UPF1, UQCRC1, UQCRC2, USO1, USP10, USP14, USP15, USP34, USP47, USP5, USP7, USP9X, UTRN, VAPA, VAPB, VARS1, VASP, VAV1, VBP1, VCP, VDAC1, VDAC2, VPS13C, VPS16, VPS18, VPS29, VPS35, VPS51, VWA8, WARS1, WASF2, WASHC2C, WASHC4, WASHC5, WDFY4, WDHD1, WDR77, XPNPEP1, XPO1, XPO5, XPO7, XPOT, XRCC5, XRCC6, XRN2, YARS1, YBX1, YBX3, YEATS4, YLPM1, YWHAB, YWHAE, YWHAG, YWHAH, YWHAQ, YWHAZ, ZBED5, ZBTB1, ZC3H18, ZC3H4, ZCCHC8, ZMYM2, ZNF207, ZRANB2, ZW10, ZWILCH

Column: LSA-2021-01084_TableS9.xlsx-Interactors-Gene_names
Genes (17): ANKLE2, ANKRD13A, APLP2, ARHGAP12, BTK, CBL, CD22, CDC20, EPS15L1, GRB2, ITSN2, PLCG1, PLCG2, PPP2R1A, PTRH2, TNK2, VAV1
